Paper: PMC11246490
Source: Rummagene, which extracts columns of genes from supplementary tables. Genes are given as human symbols even where the study used another organism, and not in the table's order.

Column: 41467_2024_49883_MOESM4_ESM.xlsx-Sheet2-Bone_Marrow_core_antibodies_stained_across_all_panels
Genes (281): PECAM1, NCR2, CD84, SLAMF7, IDH1, RUNX1, C5AR1, SIRPG, FCGR1A, CD63, TNFRSF12A, IGLL1, CD101, CD72, HLA-G, ICOSLG, SIGLEC7, CEBPA, CD58, TFRC, ICAM1, CD69, CD38, SELL, CD109, ID2, ERBB2, IL2RB, FUT4, NGFR, TNFRSF13B, TNFRSF8, ITGB2, IL10RA, SELP, CDCP1, CRTAM, SATB1, CD163, CLEC12A, CD4, BSG, CD207, CD2, TNFSF11, LIPA, HLA-E, ACKR3, ALCAM, ID3, SIGLEC1, KLRB1, CD27, KLRD1, PDPN, PTPRC, CD36, HIF1A, CHD1, CPT1A, CCR6, ITGA2B, CD28, TLR2, KIT, VDAC1, HAVCR1, PDCD1LG2, TNFSF4, ITGB3, CEACAM8, IL2RG, CCR5, ICAM3, CCR7, ITGA6, CD200, LAG3, NRP1, SLC2A1, TNFRSF14, XBP1, SLAMF1, PLAUR, CSF2RA, PBX1, CD22, INSR, VCAM1, LILRA4, NFIL3, CTCF, KDR, GATA3, OPA1, GATA2, GLI1, CD14, SPN, SELPLG, C5AR2, NECTIN1, VPREB1, DPP4, ITGB1, SLAMF6, SIRPB1, LAIR1, LEF1, HAVCR2, PTGDR2, DNMT3L, ALPL, GFI1, CD244, NCR3, SUSD2, CX3CR1, CD209, PVR, PDCD1, CD46, THBD, CD7, ITGA5, CD82, KDM1A, CD68, CSF2RB, TOX, IL4R, IGF1R, CSF3R, CCR4, CD34, CD164, TNFRSF13C, IFNLR1, ABCB1, CXCR3, CRLF2, ITGAE, IL18R1, CD226, CD274, IL21R, CD81, FGFR4, TNFRSF4, FCRL5, ICAM2, ANPEP, MRC1, SEMA7A, ABCG2, ACADM, CXCR5, KLRF1, CD74, ENPP3, FLT3, IL6R, CD86, CDH2, GATA1, CCR3, CD80, CD33, THY1, TNFRSF10B, HK2, ADAM10, FCRL4, IL9R, CXCR1, CD59, TNFSF14, CLEC4C, CD6, CD9, TNFRSF10C, CD96, ACE, FASLG, CD44, CD83, KLF4, NECTIN2, NCAM1, ENO1, FCER2, ATP1B3, TNFRSF25, EGFR, CD48, FCAMR, GAPDH, NT5E, CDH1, SIGLEC5, ITGB4, CD200R1, TNFRSF9, TNFRSF10A, FAS, CD93, LY9, CD52, ITGA1, CD19, CLEC10A, CD55, NCR1, NPC1, FOLH1, SEMA4D, IL15RA, TNFRSF18, FCAR, CD70, CDH5, CD47, TLR6, SPI1, BST2, CXCR6, CD99, ICOS, TLR4, LAMP2, CD40LG, CD53, INPP5D, SELE, IL7R, CS, CD24, TREM1, HNF1A, DLL1, ENTPD1, B3GAT1, CSF1R, CLEC9A, LAMP1, CD276, MCAM, CD40, LDHA, CR2, TLR10, DLL4, PFKFB4, FZD4, IL6ST, IRF8, CD180, CXCR4, IFNGR1, CCR10, TNFSF13B, TSPAN7, BTLA, ACADVL, TREML2, TIMD4, SDC1, CD5, ITGAV, F11R, NRF1, TNFSF10, MME, KLRK1, IL3RA, GOT2, CR1, CD300LF, CTLA4, PTPRJ, OGDH

Column: 41467_2024_49883_MOESM5_ESM.csv--marker; 41467_2024_49883_MOESM10_ESM.xlsx-Figure_2b-Differential_assay_between_metaclusters
Genes (54): CD34, MME, CD22, CD44, SATB1, CEBPA, INPP5D, PECAM1, PDCD1LG2, ICAM3, RUNX1, PBX1, ITGA5, GATA1, CDCP1, CD81, FCAMR, ITGB2, CD19, TREM1, IL18R1, CD99, CD47, CD38, IL3RA, IRF8, CXCR4, ID2, CD82, ADAM10, ACADVL, XBP1, THY1, TFRC, OGDH, KLRB1, CTCF, KDM1A, CD69, CD9, BSG, CD2, GATA2, B3GAT1, CD93, SELPLG, CHD1, CD200, CPT1A, LAIR1, NGFR, CD164, SELL, PTPRC

Column: 41467_2024_49883_MOESM6_ESM.xlsx-OP9_W2_OP9-DL4_W3-Unnamed_1
Genes (5): FUT4, CD14, CD19, PTPRC, NCAM1

Column: 41467_2024_49883_MOESM6_ESM.xlsx-OP9-DL4_single-cell_cloning-Unnamed_1
Genes (6): NCAM1, FUT4, CD7, PTPRC, CD14, CD19
